Paper: PMC12185761
Source: Rummagene, which extracts columns of genes from supplementary tables. Genes are given as human symbols even where the study used another organism, and not in the table's order.

Column: 41698_2025_972_MOESM2_ESM.xlsx-Supplementary_Data_S2-HGNC_Gene_Name
Genes (37): ACTL8, ADORA1, ALPK2, ANKRD2, ANPEP, CHI3L1, CYP2F1, DHRS2, DUSP9, FBXL16, FN1, GAS1, GDAP1L1, GRIN2C, IL36G, KCNK17, KLHL35, KLK5, KLK7, LRRTM2, MAGEA11, MLC1, MMP17, MSLN, MYO18B, PADI3, PNMA5, S100A1, SEZ6, SNCG, ST6GALNAC5, SYCP2, TDRD12, TGM1, TSPYL5, TYRP1, ZBED2

Column: 41698_2025_972_MOESM2_ESM.xlsx-Supplementary_Data_S3-HGNC_Gene_Name
Genes (18): ACAP2, BRSK2, CYP4F22, ERICH4, IL22RA1, LMX1B, MFN1, MXD1, MYNN, NKX2-2, PCP4, PHC3, PLAC1, PRKCI, RARRES1, SLC12A3, TBL1XR1, ZDBF2

Column: 41698_2025_972_MOESM2_ESM.xlsx-Supplementary_Data_S4-Gene_signatures
Genes (35): ACTL8, ADORA1, ALPK2, ANKRD2, ANPEP, CHI3L1, CYP2F1, DHRS2, DUSP9, FBXL16, FN1, GAS1, GDAP1L1, GRIN2C, IL36G, KLHL35, KLK5, KLK7, LRRTM2, MAGEA11, MLC1, MSLN, MYO18B, PADI3, PNMA5, S100A1, SEZ6, SNCG, ST6GALNAC5, SYCP2, TDRD12, TGM1, TSPYL5, TYRP1, ZBED2

Column: 41698_2025_972_MOESM2_ESM.xlsx-Supplementary_Data_S4-Unnamed_1
Genes (6): BRSK2, IL22RA1, LMX1B, NKX2-2, PCP4, PLAC1
